Gene lists read by software from the paper's tables and supplementary files (Rummagene). Names were converted to human gene symbols, whatever the organism studied; row order is not kept.

Genes (490): FCGR2A, FBXO32, EGFR, TSEN15, ACADM, EN2, SIPA1L3, PRPF38B, SCLT1, UBN2, C6orf89, UPF3B, TLE3, NT5C3A, TAF1A, DHX9, NUP205, GLI2, IFT56, OSBPL6, STIM1, NFIB, SPOCK2, KCNQ4, GNG4, UGDH, CFI, TRIM36, RFX3, ZNF3, APOD, HEPH, RUBCNL, DTL, TUT4, MEA1, CREBL2, NEK2, HAUS6, CCDC14, SF3A3, RFX4, SLC1A1, NFE2L1, DNA2, ZC3H12C, YAE1, FBXW11, BUB1B, SMIM3, LAMB3, TMPO, KDM3A, CAMTA1, UHMK1, SLC31A2, HOPX, NAGLU, ESPL1, PRICKLE2, PPP1R15B, NASP, ZNF567, IRX1, CCNF, MXRA7, CHEK1, ORC6, MUTYH, TAF10, E2F2, PTPRF, SEC23B, MSH6, SERPINB6, DLL1, CHD7, SLC16A1, FGF14, SOX4, CTHRC1, INHBB, LRRC40, EPB41, TNMD, FLOT1, ARHGAP11B, CHAC2, EEPD1, PPIG, RBM15, DBF4, THUMPD2, USP1, STIL, JADE2, MSTN, XPO1, VTI1B, RNF128, RAB38, SS18L1, FBXO30, MAN2A1, CCNL1, SYPL1, SUMF1, TADA1, NBL1, POMZP3, JRKL, NOTCH2, KIF13B, ANXA2R, RUNX1, LBR, AUTS2, KIF15, SALL3, ZNF441, KIAA1549, UHRF1, ZSCAN16, IL1RAP, G6PC3, RFX2, HEATR5A, ZNF146, ELOVL2, MMP2, CMKLR1, ABCB9, ZBTB35, GSE1, STN1, P2RX4, CFAP210, EFHC2, TRIO, CBX2, ST6GAL2, SLC67A2, ANKH, ACKR3, CENPO, COMTD1, INAVA, KLHL23, DOCK7, RPS6KA2, ZBED8L, EFCAB7, PNRC2, TOLLIP, PARP1, RASSF5, NFIA, NUP42, COTL1, LIF, BPHL, CENPA, SLC35D1, CPAP, SCN7A, CYB5D2, CNPY1, ZNF850, FLVCR1, YOD1, QSOX1, KDM1A, C12orf42, TOPBP1, CNP, ATP6V1E1, CCDC138, LRRC17, YWHAZ, GINS1, ZCCHC12, HES6, SPEG, MAN2B2, CEP83, ODC1, ZC3HAV1L, KHSRP, EZR, KMT2C, FNDC3A, ZNF253, HDAC4, ZNF117, LSM14A, MIDN, FAM76B, UBE2Z, GBGT1, SCG2, MPLKIP, CELSR1, ZNF575, GPSM2, GNPAT, ZNF138, CTSA, DNAI7, WDR31, CDC14A, KIF14, FPGT, PAXIP1, EHD4, SRSF10, ZNF682, XPO4, ZNF260, PRDM2, ZNF684, FNBP1L, GLCCI1, RAD54L, RNF144A, TBC1D7, ARL6IP6, SMC6, ACOX2, SERINC1, INTS7, CNIH3, ADAT2, SWT1, TPP1, NUP35, PTPRH, ZNF786, POLD3, CDCA7, ATP2B4, BMP8B, CENPF, LRPAP1, MCTP1, ANG, SIKE1, DLL3, AVL9, LRP12, SLC26A7, ZMYM1, DGKH, KCNE5, NUP133, RLF, FIGNL1, TFDP2, NUF2, SNCAIP, PHF21B, FYCO1, SNAPC5, HIPK1, ADAMTS1, EZH2, ATP1A1, TIGD3, SNX1, GLMN, IFRD1, DAAM1, LRP10, TRIB1, EIF4EBP2, ZNF569, PSEN2, SACK1D, IL27RA, CMYA5, SDC2, BUB1, NPTN, ACBD5, LMBRD1, ING5, ZNF92, UPF3A, MED17, TRIM33, PMP22, NHSL1, CHAD, SLCO5A1, DEPDC1, CTSB, CREBBP, ZZZ3, LMNB1, WDR4, CDK5RAP1, LZTS1, CD59, RGL3, MITF, PKN2, SLC25A53, ENDOD1, MSH2, ZNF107, ENAH, HES1, AKNAD1, CMTM8, ZNF195, ZNF423, S1PR2, CHD1L, FARP2, PLEKHA8, ASCL1, GINS3, ZNF736, MEX3A, ATP6AP1, FBXO28, EPB41L5, ANKRD40, COA3, ARID1A, UBE2E3, ASPM, RPH3AL, DMXL1, BEAN1, ATP6V1B2, HNRNPM, SLC6A6, H2AX, PPARGC1B, ELMOD1, AIRIM, CTSO, CCDC146, PSAP, MEX3B, COL15A1, SP3, CCDC110, BBOF1, NADK2, STK32B, TRMT61B, CPT2, ZNF644, SLF1, ILF3, CALHM2, ZNF273, CDCA8, RPGRIP1L, GKAP1, TIMP1, UBTD2, SKP2, EPHB1, NCOA4, POLQ, TTC13, DSC2, AIG1, BRIP1, KIF2C, PCDH19, AURKA, POT1, GNPTG, NARS2, LRRC20, DHRS1, TLK1, ENPP6, LIN9, FAM161A, CDKL1, ACP1, FUBP1, CENPL, EMC3, TSHR, LYPD6, DCLRE1B, AHCTF1, OSBPL10, RTKN2, LASP1NB, ADAMTS9, PLAU, SYTL2, URB2, PMS1, NUDCD2, RCAN2, CFAP251, EHMT1, ZNF281, REV1, APLP2, ASAH2B, ZNF365, AGBL3, ZNF680, C1R, CTPS1, PUM1, METTL18, HEXA, AMMECR1, PARP3, RP9, MAT2A, SPRY1, EDEM1, PTPMT1, LTBR, SLC25A11, ZNF669, TOX3, RBBP6, TPM1, TPX2, TSPAN12, NDC1, SKIDA1, SAP130, DEPDC1B, HMGB3, CENPE, NRARP, TRIT1, C1RL, EXO1, ATAD2B, TIGD1, PROSER1, DLC1, HES5, WDR75, MIF4GD, CERS2, ZNF670, FOXK1, PDIK1L, PHF14, B3GNT7, ABCB10, CREM, KIF18B, FAM76A, INSYN2A, SPRED3, KCTD15, AGL, ANKFN1, GPT2, OSCP1, RBBP4, PANX1, ZNF813, SNX9, CCT6A, KANSL1L, GNG7, ZNF638, SEC24C, ABCD3, RFTN1, SEC14L1, FCGR2C, COL20A1, SPRTN, ZCCHC18, FASTKD1, ECE1, PRPF38A, ZNF326, USP49, ZBTB39, METRNL, TCF3, PROM1
Column: 41467_2021_25708_MOESM3_ESM.xlsx-Figure-7-Figure_7

Paper: PMC8452680
